Paper: PMC9155934
Gene lists read by software from the paper's tables and supplementary files (Rummagene). Names were converted to human gene symbols, whatever the organism studied; row order is not kept.

Column: 3778623.f1.docx-0-Gene
Caption: Table S1: primers used in this study. Table S2: antibodies used in this study. Figure S1: green fluorescent protein expression in the sh-ctrl and sh-MAP9 cells  Click here for additional data file
Genes (13): CCND1, CDKN1A, MAP9, CDK4, CDC25A, CDK2, TGFB1, CCNE1, CDKN1C, CDK6, GAPDH, E2F1, CDKN2B

Column: 3778623.f1.docx-1-Antigens
Caption: Table S1: primers used in this study. Table S2: antibodies used in this study. Figure S1: green fluorescent protein expression in the sh-ctrl and sh-MAP9 cells  Click here for additional data file
Genes (13): CDK2, E2F3, CDK6, CDKN1C, CCND1, CCNE1, GAPDH, CDC25A, CDKN2B, MMP9, MAP9, CDKN1A, CDK4
